Gene lists read by software from the paper's tables and supplementary files (Rummagene). Names were converted to human gene symbols, whatever the organism studied; row order is not kept.

Genes (969): A2M AARS1 AASDHPPT ABCE1 ABCF1 ABCF2 ACAA2 ACAD11 ACAD9 ACADM ACADVL ACAT1 ACAT2 ACLY ACOT13 ACOT7 ACSF2 ACTC1 ACTN1 ACTN4 ACTR3 ADK ADSL AFF4 AFG2A AFG2B AFG3L2 AGK AGO2 AGPS AHCY AHNAK2 AHSA1 AHSG AIFM1 AIMP1 AIMP2 AK1 AK2 AKR1A1 AKR1B1 ALB ALCAM ALDH18A1 ALDH7A1 ALDH9A1 ALDOA ALYREF ANP32E ANXA1 ANXA2 ANXA5 ANXA6 AOC3 AP2A1 AP2S1 AP3B1 APEH APEX1 API5 APMAP APRT ARCN1 ARF4 ARFGAP1 ARHGAP1 ARHGEF2 ARL1 ARPC1B ARPC2 ARPC3 ARPC4 ARPC5 ASCC1 ASCC3 ATAD3A ATG3 ATP1B1 ATP1B3 ATP5F1A ATP5F1B ATP5F1D ATP5PB ATP5PO B2M B3GALT6 BACC1 BAG2 BAG6 BASP1 BCAS2 BLVRB BPNT1 BRIX1 BSG BTF3 BTF3L4 BUB1B BUB3 C1orf167 C2CD5 C8orf33 CAD CALU CAND1 CANX CAPG CAPN1 CAPNS1 CAPRIN1 CARM1 CASP14 CCAR1 CCAR2 CCT2 CCT4 CCT7 CCT8 CD3G CD46 CDC37 CDC42 CDK1 CDK11A CDKN2A CERS2 CFAP20 CFL1 CHLSN CHORDC1 CHTF8 CHTOP CLTC CMPK1 CMSS1 CNN2 COL6A1 COLGALT1 COPA COPB1 COPB2 COPG1 COPS3 COPS4 COPZ1 CORO1B COX5B CPNE3 CPOX CPSF6 CPSF7 CRIP2 CS CSDE1 CSNK1A1 CSNK2A1 CSNK2A2 CSNK2B CSRP1 CTNND1 CTPS1 CTTN CYB5A CYB5R3 CYCS CYRIB DAB2 DARS1 DCD DCTN1 DCTN2 DDAH2 DDB1 DDOST DDX1 DDX10 DDX17 DDX18 DDX19A DDX21 DDX23 DDX27 DDX3X DDX41 DDX46 DDX5 DDX54 DDX6 DECR1 DEK DHRS7 DHX29 DHX30 DHX57 DHX9 DIMT1 DIP2B DIRAS2 DKC1 DLST DNAAF5 DNAH8 DNAJA1 DNAJA2 DNAJA3 DNAJB1 DNAJC7 DNAJC9 DNM1L DNM2 DNMT1 DPCD DRG1 DRG2 DSG1 DSTN DUT DYNC1H1 EBNA1BP2 ECHS1 EEF1D EEF1E1 EEF1G EEF2 EEFSEC EFHD2 EHD1 EHD4 EIF2AK2 EIF2S1 EIF2S2 EIF2S3 EIF3C EIF3D EIF3E EIF3F EIF3G EIF3I EIF3L EIF4A3 EIF4G1 EIF4G2 EIF4H EIF5A EIF5AL1 EIF5B ELAVL1 ELOB EMD ENO1 ENO2 EPB41L3 EPRS1 EPS15L1 ERAL1 ERH ERLIN2 ERO1A ERP29 ERP44 ETF1 ETFB EXOSC10 EXOSC2 EXOSC3 EXOSC4 EXOSC6 EXOSC8 EXOSC9 EZR FAF2 FAHD2A FAM120A FARSA FARSB FASN FAU FBL FDPS FEN1 FGF2 FH FKBP1A FKBP2 FKBP3 FKBP4 FKBP5 FLNA FLNB FLNC FMN2 FMR1 FRG1 FSCN1 FTL FUBP1 FUS FXR1 FXR2 G3BP1 G3BP2 G6PD GALK1 GALNT2 GAPDH GAR1 GARS1 GART GC GCN1 GDI1 GEMIN5 GFPT1 GIPC1 GLO1 GLRX3 GLS GMPPA GNL3 GNL3L GNS GOT1 GPI GPKOW GRWD1 GSS GSTO1 GSTP1 GTF2F2 GTPBP1 GTPBP10 GTPBP4 H1-10 H1-4 H1-5 H2AC20 H2BC18 H2BC21 H3-3A H4C11 HARS1 HCFC1 HCLS1 HDGFL2 HDHD5 HDLBP HEXB HINT1 HLA-A HLA-C HMGB1 HMGB2 HMOX2 HNRNPA0 HNRNPA1 HNRNPA2B1 HNRNPA3 HNRNPAB HNRNPC HNRNPD HNRNPF HNRNPH1 HNRNPH2 HNRNPL HNRNPLL HNRNPM HNRNPR HNRNPU HNRNPUL1 HP1BP3 HPRT1 HRNR HSD17B10 HSD17B4 HSP90AA1 HSP90AB1 HSP90B1 HSPA1B HSPA5 HSPA8 HSPB1 HSPBP1 HSPD1 HSPE1 HSPH1 HUWE1 IARS1 IDH1 IFI16 IGF2BP1 IGF2BP2 IGF2BP3 IGL ILF2 ILF3 IMP3 IMPDH2 INTS13 IPO4 IPO5 IPO7 IPO9 IQGAP1 IST1 ITGA2 ITGA6 ITGB1 ITIH4 KARS1 KHSRP KIF13B KIF23 KIF2A KIRREL3 KLC1 KMT2C KPNA2 KPNA6 KPNB1 KPRP KRAS KRI1 KRT1 KRT10 KRT14 KRT16 KRT17 KRT18 KRT19 KRT2 KRT5 KRT74 KRT79 KRT8 KRT9 LACTB LAMP1 LAMP2 LAP3 LARP1 LARP4 LARP7 LARS1 LDHB LETM1 LIMA1 LLGL1 LMNA LOC102724023 LONP1 LRFN3 LRPPRC LRRC59 LSG1 LSM14B LTF LUC7L2 LYAR LYPLA1 LYZ MAP1B MAP2K2 MAP4 MAP4K4 MARCKS MARCKSL1 MARK2 MARS1 MAT2A MAT2B MATR3 MBNL2 MCM3 MCM4 MCM6 MCMBP MDH1 MDH2 MEPCE MIF MRI1 MRPL14 MRPL15 MRPS12 MRPS15 MRPS16 MRPS22 MRPS23 MRPS28 MRTO4 MSN MT-CO2 MTA2 MTHFD1 MYBBP1A MYDGF MYG1 MYH10 MYH9 MYL6 MYO1B MYO1C MYOF NACA NACC1 NAMPT NAP1L1 NAPSA NARS1 NAT10 NAXE NCAPH NCEH1 NDUFS3 NEK9 NELFB NEMF NHP2 NIBAN2 NME1 NME1-NME2 NMNAT1 NMT1 NNT NOB1 NOMO3 NONO NOP2 NOP56 NPEPPS NPM1 NQO1 NSFL1C NSUN2 NSUN5 NUCKS1 NUCLEOLIN NUDC NUDT5 NUSAP1 NUTF2 OAS3 OBSL1 OGDH OLA1 OTUB1 OXCT1 OXSR1 P4HB PABPC1 PABPC4 PAFAH1B3 PAICS PAK1IP1 PAK2 PARK7 PCBP1 PCBP2 PCDHAC2 PCMT1 PCNA PDCD6IP PDHA1 PDIA4 PDIA6 PDLIM5 PDLIM7 PDS5A PEBP1 PEDS1-UBE2V1 PES1 PFDN6 PFKP PFN1 PGAM1 PGAM5 PGD PGK1 PGLS PGM3 PGRMC1 PGRMC2 PHB2 PHF6 PHGDH PIP PKHD1L1 PKM PLAA PLCB3 PLD3 PLIN3 PLOD3 PLPBP PLRG1 PLS1 PMVK PODXL POFUT1 POLR1E PPA1 PPA2 PPAN-P2RY11 PPIA PPIB PPP1CA PPP1CB PPP1R7 PPP2CA PPT1 PRDX1 PRDX3 PRDX4 PRDX5 PRDX6 PRKCSH PRKDC PRKRA PRMT1 PRMT5 PRPF19 PRPF6 PRPF8 PRRC2C PSAT1 PSMA1 PSMA2 PSMA3 PSMA4 PSMA6 PSMA7 PSMB1 PSMB3 PSMB5 PSMB6 PSMB9 PSMC3 PSMC4 PSMC5 PSMC6 PSMD1 PSMD12 PSMD2 PSMD6 PSME3 PTBP1 PTGES3 PTK7 PTPA PUF60 PWP1 PWP2 PYCR1 PYCR2 PYGL RAB11B RAB18 RAB19 RAB1B RAB3GAP2 RAB5B RAB6B RAB7A RAC1 RACK1 RAN RANBP1 RANGAP1 RAP1B RARS1 RAVER1 RBBP7 RBM10 RBM28 RBM34 RBM4B RBMX RCC1 RCC2 RCN2 RDH11 RDX RECQL REXO2 RFC1 RFC2 RFC4 RFC5 RHEB RHOC RIOX1 RIOX2 RNGTT RNPEP RO60 RPA2 RPF2 RPL10 RPL10A RPL11 RPL12 RPL13 RPL14 RPL15 RPL17 RPL18 RPL18A RPL19 RPL21 RPL22 RPL22L1 RPL23 RPL23A RPL24 RPL26L1 RPL27 RPL28 RPL29 RPL3 RPL30 RPL31 RPL32 RPL34 RPL35 RPL35A RPL36 RPL36A RPL37A RPL38 RPL39 RPL4 RPL5 RPL6 RPL7 RPL7A RPL8 RPL9 RPLP0 RPLP1 RPLP2 RPS10 RPS11 RPS12 RPS13 RPS14 RPS15 RPS15A RPS16 RPS17 RPS18 RPS19 RPS2 RPS20 RPS21 RPS23 RPS24 RPS25 RPS26 RPS27 RPS27A RPS27L RPS28 RPS3 RPS3A RPS4X RPS5 RPS6 RPS7 RPS8 RPS9 RPSA RRAS2 RRBP1 RRM2 RSL1D1 RSU1 RTN4 RTRAF RUFY1 RUVBL1 RUVBL2 S100A6 S100A7 S100A8 S100A9 SAE1 SARS1 SART3 SBDS SCCPDH SCYL1 SDHA SEC16A SEC22B SEC23A SEPTIN2 SEPTIN7 SERBP1 SERPINB1 SERPINB4 SERPINB6 SERPINF2 SERPINH1 SET SF3A1 SF3B1 SF3B2 SF3B3 SFPQ SGTA SH3BGRL3 SHMT2 SLC16A1 SLC1A5 SLC25A5 SLC25A6 SLC3A2 SLC4A5 SLC68A1 SLX9 SMC4 SMN1 SMU1 SNRNP200 SNRNP70 SNRPA SNRPB SNRPD1 SNRPD2 SNX14 SNX3 SNX9 SOD2 SPAG9 SPATS2L SPOUT1 SPTBN1 SRP14 SRP19 SRP54 SRP68 SRP9 SRPK2 SRRM1 SRSF3 SRSF4 SRSF5 SRSF7 SRSF9 SSB SSBP1 SSR4 SSRP1 STAU1 STAU2 STON2 STT3A STXBP1 SUCLG1 SUPT16H SUPT4H1 SUPT5H SYNCRIP SYNGR2 TAF6 TAGLN TAGLN2 TALDO1 TAPBP TBC1D15 TBC1D8B TBCA TBCB TBL3 TCEA1 TCP1 TF TFPI2 TFRC THOP1 THRAP3 TIGAR TIMM50 TIPRL TJP1 TJP2 TK1 TKT TLN1 TMA16 TMED10 TMEM138 TMEM245 TMX1 TNPO1 TOP1 TOP2A TP53 TPM4 TRAP1 TRIM21 TRIM26 TRIM46 TRIM56 TRIP10 TRIP4 TRMT1 TRMT10C TRMT1L TRPM2 TSLIG3A TSR1 TUBA1C TUBB TUBB2A TUBB2B TUBB6 TUBG1 TUFM TXN TXNDC5 U2AF1 U2AF2 U2SURP UAP1 UBA1 UBAP2L UBE2K UBE2M UBE2N UBE2T UBL5 UBQLN1 UCHL1 UGP2 UNC45A UPF1 UQCRC2 UROD USP14 VAMP7 VAPB VASP VAT1 VCL VCP VDAC2 VPS35 VTN VWA3A WARS1 WDHD1 WDR1 WDR3 WDR36 XPO1 XRCC5 XRCC6 YARS1 YBX1 YBX3 YTHDC2 YWHAB YWHAH YWHAQ YWHAZ ZC3HAV1 ZCCHC3 ZNF610
Column: 18_2024_5212_MOESM1_ESM.xls-all_sample-Gene

Genes (13): CCL20 CXCL1 CXCL2 CXCL3 CXCL6 DAB2 GAPDH IL1A IL21R MMP2 MMP9 MYH11 TGFA
Column: 18_2024_5212_MOESM4_ESM.docx-6-Genes

Paper: PMC11016014
